Source: Rummagene, which extracts columns of genes from supplementary tables. Genes are given as human symbols even where the study used another organism, and not in the table's order.

Genes (17): TRIM25, TRIM75, TRIM58, TRIM31, TRIM69, TRIM5, TRIM22, TRIM38, TRIML2, TRIM21, TRIM52, CMYA5, TRIM60, TRIM10, TRIM15, TRIM2, TRIM7
Column: evt163.nxml--TRIM
Caption: sites of positive selection identified by both PAML and Datamonkey were denoted by underline (**table 1**)  Primate TRIM Genes Evolving Under Positive SelectionTRIM2TRIML2TRIM5TRIM7TRIM10TRIM15TRIM21TRIM22TRIM25TRIM31TRIM38TRIM52TRIM58TRIM60TRIM69TRIM75TRIM76

Paper: PMC3845644
